Paper: PMC8369408 (part 2 of 2)
Source: Rummagene, which extracts columns of genes from supplementary tables. Genes are given as human symbols even where the study used another organism, and not in the table's order.

Column: NIHMS1727018-supplement-6.xlsx-pBRAF_Lengthening_10kbTSS-pBRAF; NIHMS1727018-supplement-6.xlsx-pBRAF_Lengthening_10kbTSS-Melanocyte
Caption: and associated with a decrease in gene expression levels (Figures 4C–4E; Tables S4 and **S5**)
Genes (31): ADRB2, ATOX1, CCN1, CEP170, CEP95, CNIH3, DCBLD2, DDAH1, DDX5, DNAJB4, DUSP5, FGF5, FOXD1, GIPC2, HMGA2, HS3ST3B1, IGF2BP1, IGF2BP2, IGF2BP3, KLHL27, NABP1, NEDD4, NRP1, NT5E, POLG2, SATB2, SMURF2, STC1, ZIC1, ZIC4, ZNF804A

Column: NIHMS1727018-supplement-6.xlsx-pNRAS_Lengthening_10kbTSS-pNRAS; NIHMS1727018-supplement-6.xlsx-pNRAS_Lengthening_10kbTSS-Melanocyte
Caption: and associated with a decrease in gene expression levels (Figures 4C–4E; Tables S4 and **S5**)
Genes (91): ADRB2, ANTXR1, AR, ARPP21, ASPH, ATOX1, ATP2B1, AXL, C2CD3, CCN1, CD274, CDKN2A, CDKN2B, CDON, CEP95, CLIC4, CNIH3, CPEB4, CPED1, DCBLD2, DDAH1, DDX5, DLG1, DNAI4, DNAJB4, DNMBP, DUSP5, EPHA7, ERRFI1, EXT1, EYA1, GIPC2, GLRX, GPC6, HEY1, HIF1A, HMGA2, HOXB2, IGF2BP1, IGF2BP3, JMJD1C, KLHL27, MACF1, MAP3K14, MEF2C, MEGF10, MIER1, MME, MYBL1, NEDD4, NFKBIZ, NOG, NRN1, NRP1, NT5E, PDE4B, PDE4DIP, PDP1, PHLDB2, PLAU, PLOD2, POLG2, PPME1, PTGER4, PTPRK, RNF13, RUNX1, RUNX2, SALL1, SATB2, SIM1, SIX1, SLC2A1, SNTB1, SOX11, SPCS3, STC1, STK17B, TBX18, TBX3, TGFBR2, THBS1, TLE4, TLN1, TMEM47, TRPV2, TWIST1, UGCG, VGLL2, WT1, YAP1

Column: NIHMS1727018-supplement-4.xlsx-NRAS_bivalentloss_to_broadK4me3-Unnamed_1
Caption: Integrative analysis revealed mNRAS-specific broad domains were associated with increased gene expression (Figures 3F–3I; **Table S3**)
Genes (69): ANAPC2, APC2, ARID3A, BCL2L11, BUB3, C19orf25, CACNA1C, CBX8, CD151, CRACR2B, CTXN1, DLX1, DLX2, DLX5, EBF1, EFNA3, EPHB3, FOXC1, FUT1, GAD1, GAS2L1, GFI1, GMDS, GNAS, GRIN1, HMX2, HOXA3, HOXA4, HOXD10, HOXD11, HOXD12, IGF1R, KIF26A, KIF26B, KISS1R, LBX2, LMF1, LMX1B, MAP2K7, NKX2-5, NPR3, NRN1, ONECUT2, PCGF1, PDGFRA, PITX1, POLR2L, POU3F2, POU3F3, RASL10A, RPS15, RSRC1, SATB2, SHOX2, SNAPC2, SOX7, SOX8, SOX9, SPATA20, STC2, TLX1, TLX2, TSPAN4, TTC31, WNT5B, ZIC2, ZIC5, ZNF273, ZNF469

Column: NIHMS1727018-supplement-4.xlsx-NRAS_bivalentloss_to_sharpK4me3-Unnamed_1
Caption: Integrative analysis revealed mNRAS-specific broad domains were associated with increased gene expression (Figures 3F–3I; **Table S3**)
Genes (265): A3GALT2, ABCG1, ABI3, ACAN, ACSL6, ADAMTS2, ADCY1, ADCY2, ADD2, ADGRB1, ADORA2A, ALKAL2, ALOX5, AMPH, ANKRD30BL, ANXA2R, AQP6, ARHGAP27, ATP4A, ATP6V1C2, ATP8B4, B3GAT1, BAIAP2L2, BCL11B, BEGAIN, BGLAP, BICDL1, BLK, BMP7, C12orf42, C1QTNF4, CACNA1D, CAMSAP3, CCDC8, CCDC88C, CD6, CD8A, CDH11, CDH23, CDH4, CEBPA, CHD5, CHRM1, CIMAP2, CLDN10, CLDN11, CLMP, CNTN4, COL1A1, COL26A1, COL8A2, CR1, CRACDL, CRTAC1, CSMD2, CTTNBP2, CXCL12, DGKG, DGKI, DHH, DLX5, DLX6, DNAH10, DNAH9, DOK5, DPYSL4, DTX1, DUOX1, ELOVL2, EN1, EPHX3, ESR1, ESRP1, FAM20A, FERD3L, FGF12, FLRT2, FUT1, FXYD1, FXYD7, GABRA5, GABRB3, GADD45G, GAREM2, GIPC2, GJB2, GNG4, GPC6, GRIN2B, GRIN2C, GRIN3B, HBM, HCN2, HMGA2, HPSE2, HTR6, IGF2BP1, IKZF1, IL10RA, IQANK1, IRF5, IRF8, IRX1, JAK3, JAKMIP1, KALRN, KANK3, KANK4, KAZN, KCNA2, KCNA3, KCNC3, KCNG1, KCNH2, KCNH3, KCNK5, KCP, KIF21B, KIF5C, LDLRAD4, LEMD1, LHFPL3, LHX2, LHX8, LINGO1, LMF1, LMX1B, LONRF2, LRRC3, LRRC32, LRRK1, LSMEM2, LSP1, LY75, LY75-CD302, MANEAL, MAPK4, MCF2L, MCTP2, MDFI, MEGF6, MEIOC, MEST, MFSD2B, MGAT3, MINAR1, MMD2, MSI1, MSX2, MYH11, NELL1, NKD1, NKPD1, NPAS1, NPTX2, NPTXR, NR2F1, NRARP, NRP1, NRXN3, NUP210, OLFM1, OLFM2, OLIG1, OPRD1, OR2I1, OVOL2, PCDHA1, PCDHA2, PCSK1, PCSK9, PDCD1, PDE9A, PIK3R5, PIP5K1B, PLPP7, PODXL2, POU3F3, PPP1R14C, PRKCZ, PRRX1, PTGER1, PTGER3, PTGER4, PVALEF, RAB11FIP4, RAP1GAP2, RAPGEF5, RASEF, RASGEF1A, RASGEF1B, RASGRF1, RASGRF2, RELN, RGCC, RGMA, ROR2, RTBDN, RYR2, SACK1H, SATB2, SBSPON, SCT, SDK2, SEMA4D, SGPP2, SH2D3A, SHC2, SHISA2, SHISAL2A, SHROOM3, SLC12A8, SLC16A11, SLC16A13, SLC16A8, SLC24A4, SLC2A5, SLC30A10, SLC35F1, SLC44A5, SLC5A5, SLC60A1, SLC8A2, SORBS3, SOX11, SPINT2, SPOCK2, SPRN, ST14, STUM, SULF2, SULT4A1, SYN3, SYNPO, SYNPR, TAFA5, TBX15, TBX21, TC2N, TCF20, TDRD10, TESC, TF, TFCP2L1, THY1, TLE4, TLX1, TMEM235, TMEM64, TNFRSF13C, TNS1, TRIM67, TRIM71, TSHZ2, TSPOAP1, TTC22, TTC39A, UBD, VAV1, WNK2, WNT5B, ZBTB16, ZC3H12D, ZEB1, ZNF536

Column: NIHMS1727018-supplement-4.xlsx-BRAF_bivalentloss_to_sharpK4me3-Unnamed_1
Caption: Integrative analysis revealed mNRAS-specific broad domains were associated with increased gene expression (Figures 3F–3I; **Table S3**)
Genes (207): A4GALT, ABCG1, ABTB3, ACAN, ADAMTS16, ADD2, ADGRB1, ADGRB2, AFAP1L2, ALOX5, AMPH, ANKRD30BL, ANKS1B, AQP6, ATP2A3, ATP6V1C2, ATP8B4, B3GAT1, B4GALNT4, BEGAIN, BMP8B, CAMSAP3, CD8A, CDH11, CEBPA, CENPV, CHST15, CLIC6, COLGALT2, CPNE5, CR2, CRTAC1, CSMD2, CXCR4, DGKI, DLX5, DLX6, DNAH11, DNMT3L, DTX1, EBF3, EGFLAM, EN1, ENTREP2, EPDR1, ERG, ESRP1, FAM149A, FAM20A, FLRT2, FUT1, FXYD6, FXYD6-FXYD2, GABRB3, GADD45G, GCOM1, GIPC2, GJB2, GNAO1, GNG4, GRHL1, GRIN2B, GRIN2C, HAS3, HBM, HCN2, HECW1, HMGA2, HOXB13, HOXC13, HOXD10, ICOSLG, IGDCC3, IGDCC4, IGF2BP1, IGFBP2, IGFBP5, IGSF9B, IKZF1, IRF5, JAG2, KANK3, KCNA2, KCNA3, KCNC4, KCNH3, KCNN2, KCNS3, KCP, KIF5C, KLHL14, LEMD1, LHFPL3, LHX2, LIMCH1, LINGO1, LINGO3, LMX1B, LONRF2, LRAT, LRP2, LRRC3, MAFB, MAPK4, MEST, MGAT3, MINAR1, MSI1, MSX2, MYCL, MYCN, MYO5B, NCAM1, NELL1, NFE2L3, NGFR, NKX2-5, NOS1AP, NPAS1, NPAS3, NPTX2, NR2E1, NRARP, NRP1, NUDT14, NUP210, OLFM1, OLIG1, OSBP2, OTUD7A, OTULINL, PDE10A, PDE9A, PDZD2, PEAK3, PHF21B, PIP5K1B, PLCB1, PLCB2, PLXDC2, PPP1R14C, PRAC1, PRAC2, PTGER3, PYGM, RAB3C, RAPGEF5, RASGRF1, RASGRF2, RASGRP2, RGCC, RGMA, ROR2, RYR2, SALL1, SBSPON, SDK2, SEMA4D, SFRP4, SGPP2, SHANK3, SHC2, SHC3, SHISAL2A, SHROOM3, SLC22A23, SLC24A3, SLC30A10, SLC35F1, SLC40A1, SLC44A5, SLC5A5, SNED1, SNX10, SORL1, SOX11, SOX8, SPOCK2, ST8SIA5, STUM, SULF2, SV2B, TC2N, TDRD10, TESC, TFAP2C, TFCP2L1, TLX1, TMEM163, TMOD1, TNFAIP2, TNFRSF13C, TRIL, TRIM67, TRIM71, TRPM3, TSHZ2, TUB, TUBB2B, UNC5B, WNK2, WNT4, ZBTB16, ZBTB46, ZIC2, ZIC5, ZNF536

Column: NIHMS1727018-supplement-3.xlsx-BRAF_Bivalent_Unique-Unnamed_1
Caption: of tumor-specific bivalency included genes associated with “KRAS-signaling down” and “apical junction” (Figure 2G; **Table S2**)
Genes (93): ADAM23, ADGRG2, AFDN, ALDH1A3, ALX3, APBB2, ARFGEF3, BHLHE41, BICC1, BMPR1B, BOK, C22orf31, CDC27, CHMP4C, CITED1, CXADR, DGKG, DIPK1C, DRC11, EFNA5, EOMES, EPB41L4A, ESRRA, ETV5, FAM110B, FAM169A, FOXD3, FUT1, GLDC, GLIS3, GPR37, GSDME, HDAC9, HES6, HOXC10, HOXC11, HOXC4, HOXC5, HOXC6, HOXC8, HOXC9, HYDIN, KANK1, KCNJ5, KCNK4, KREMEN1, LEF1, LPAR3, LYPD1, MAK, MARK1, MB21D2, MC1R, NELL2, NFIB, NR6A1, NRG4, OLFML2A, OXR1, PALLD, PDZD4, PHACTR1, PIN4, PLPP3, POPDC1, PRICKLE1, PRKAA2, PRSS12, PTPN21, RCAN2, RGS17, RGS20, SALL4, SEMA6A, SHROOM1, SLC16A2, SSPN, SYCP2L, TCF25, TCF4, TFAP2A, TMEM14B, TMEM150C, TMEM266, TMTC1, TOX3, TUBB3, VLDLR, VWA3B, ZC3H14, ZDBF2, ZFAND1, ZNF804B

Column: NIHMS1727018-supplement-3.xlsx-RAS_Bivalent_Unique-Unnamed_1
Caption: of tumor-specific bivalency included genes associated with “KRAS-signaling down” and “apical junction” (Figure 2G; **Table S2**)
Genes (901): ABCA7, ABI3, ABO, ACAP1, ACAP3, ACOXL, ACSF3, ACTG1, ACTL6B, ACTL8, ACTN3, ACTR3C, ACTRT2, ACY3, ADAMTS2, ADAMTSL2, ADAMTSL5, ADAP1, ADARB2, ADCY1, ADCY5, ADCY8, ADD2, ADGRA1, ADGRB1, ADGRD1, ADRA2C, AGAP2, AGPAT2, AGRN, AHSP, AK5, AK8, AKAP3, ALDH1L1, ANAPC11, ANK1, ANKH, ANKRD24, ANKRD33B, ANKRD60, ANO2, ANO9, AP3B2, APBA2, APBA3, APRT, ARHGAP45, ARHGAP6, ARHGAP8, ARVCF, ASB10, ASB18, ASGR1, ASGR2, ASPG, ATCAY, ATP1A3, ATP4B, AUTS2, AXIN1, AXIN2, AZU1, B3GNT3, B4GALNT2, B4GALNT4, BASP1, BCAN, BEAN1, BEND7, BHLHA9, BIK, BMP1, BMP6, BMP7, BOK, BRSK2, BTNL2, BTNL3, BTNL9, C11orf96, C16orf82, C19orf25, C1QL4, C1orf159, C2CD4C, C3, C5AR1, CA8, CABLES2, CABP5, CACNA1A, CACNA1B, CACNA1C, CACNA1H, CACNA1I, CACNA2D1, CACNA2D4, CACNG2, CACNG4, CACNG6, CADM3, CADPS2, CALN1, CAMK1D, CAMTA1, CAPN13, CARD11, CASKIN1, CASR, CASZ1, CBFA2T3, CCDC3, CCDC39, CCDC66, CCDC85A, CCR6, CD300A, CD300E, CD300LB, CD40, CDC34, CDC42EP5, CDH15, CDH22, CDH3, CDH4, CDK5, CDKN1C, CDT1, CDYL2, CEACAM3, CELF3, CELF5, CEMIP, CFAP61, CFAP65, CFAP74, CGB1, CGB7, CGB8, CH25H, CHPF, CHST15, CHST3, CHST4, CHST8, CIAO3, CIITA, CIMIP2A, CIRBP, CLEC11A, CLMB, CMIP, CNFN, CNNM1, CNPY1, COBL, COL23A1, COL5A1, COL5A3, COL6A1, COL6A2, COL9A3, COX19, COX6A2, CPAMD8, CPEB1, CPLX1, CPNE7, CPXM2, CPZ, CREB5, CREG2, CRMP1, CRX, CSMD2, CTSF, CUX2, CXCL14, CXCR1, CYGB, CYP1A1, CYP2E1, CYP2W1, CYP46A1, CYRIA, CYSRT1, CYTH4, DBH, DDC, DEAF1, DENND2A, DIRAS1, DIRAS2, DISP3, DLGAP2, DNAH10, DNAH8, DNAJC22, DNAL4, DOC2A, DPCD, DPP6, DPPA5, DRC11, DSCAML1, DSP, DUSP15, DUSP8, DUSP9, EDAR, EFCAB6, EFHD1, EFNA2, EFNB3, EGFL7, EGFLAM, EGR3, EIF2B5, ELFN1, ELMO1, ELOA2, EMID1, EML1, ENPP6, ENTPD8, ENTREP2, EPAS1, EPB41L1, EPB41L3, EPHA1, EPHA5, EPS8L1, EPS8L2, ERBB2, ERFE, ESRRA, ETV7, EVI5L, EVL, EXD3, EYA2, F2RL1, FAM163B, FAM170B, FAM171A1, FAM174C, FAM20C, FAM53A, FAM78B, FAT1, FBN1, FBN3, FBXL8, FBXO2, FBXO27, FBXO39, FBXO44, FBXO6, FCAR, FCN2, FGD5, FGF21, FGF22, FGF6, FGFRL1, FHDC1, FJX1, FLT4, FNDC11, FNDC4, FOXG1, FRMD4A, FRMD4B, FSCN2, FST, FSTL3, FUT1, FZD2, GABBR2, GABRD, GALNS, GALNT9, GALNTL6, GAS6, GBGT1, GCKR, GDAP1L1, GFPT2, GHR, GIMAP1, GIMAP5, GIMAP7, GIMAP8, GIPR, GJB4, GJB5, GJD4, GLB1L2, GLI2, GLIS1, GLIS2, GLP1R, GMDS, GML, GNAS, GNG4, GNG8, GOLGA8A, GPC1, GPIHBP1, GPR137, GPR176, GPR31, GPR39, GPR78, GPRC5C, GPX6, GRB7, GRID2IP, GRIFIN, GRIN3B, GRK1, GRK3, GRM4, GSG1L, GUCY1A2, GUCY1B1, GZMM, HAPLN4, HAS1, HCN1, HCN2, HCN4, HDAC10, HDAC4, HERC2, HES4, HES5, HHIPL1, HIRIP3, HLA-E, HMCN2, HOXB1, HOXB13, HOXB2, HOXB3, HPCA, HR, HRH1, HSF4, HSPA12B, HYDIN, ID4, IDO2, IFITM2, IFITM5, IFT172, IGF2BP2, IGFN1, IGLON5, IGSF21, IKZF1, IKZF3, IL21R, IL36R, ILDR2, INO80E, INSYN1, IQCF1, IQGAP2, IRF8, ISG15, ISX, ITGAD, IZUMO1, JAG2, JAKMIP1, JAKMIP3, JAM2, JPH3, KANK3, KATNAL2, KBTBD11, KCNB1, KCND3, KCNF1, KCNG2, KCNIP3, KCNJ12, KCNJ4, KCNJ6, KCNK13, KCNK15, KCNK16, KCNK4, KCNK6, KCNK9, KCNN1, KCNQ1, KCNQ2, KCNT1, KCTD11, KDELR3, KDR, KHDC1, KIF1A, KIF21B, KIF26A, KLC3, KLF14, KLHDC7A, KLHL17, KLHL22, KLHL29, KLK8, KLK9, KNDC1, KPRP, KRT28, KRT74, KRTAP10-2, KRTAP10-3, KRTAP10-4, KRTAP10-5, KRTAP10-6, KRTAP10-7, KRTAP10-8, KRTAP5-1, KRTAP5-11, KRTAP5-2, KSR2, L3MBTL1, LAMB1, LARGE1, LCN10, LCN6, LCN9, LENG9, LFNG, LGI3, LILRA6, LILRB3, LILRB5, LINGO1, LMOD1, LMTK3, LRFN2, LRG1, LRP1B, LRP3, LRRC38, LRRC4B, LRRC61, LRRC71, LSP1, LY86, MAF, MAFK, MAL, MALL, MAP2K3, MAPK11, MAPK12, MARK4, MATK, MC2R, MCF2L, MDGA2, MEFV, MEGF6, METRNL, MGAT5B, MLC1, MLPH, MMD2, MMP15, MMP17, MN1, MNX1, MOS, MOV10L1, MPPED1, MRGPRE, MRGPRG, MRPL28, MRPL54, MSLN, MUC1, MUC12, MUC17, MUC3A, MUC5AC, MUC6, MUC8, MYH14, MYMK, MYO18B, MYOM2, NCAN, NCCRP1, NCF4, NDUFA3, NEU4, NEURL1B, NEUROD2, NF1, NFATC1, NGEF, NHLH2, NKAIN2, NKAIN4, NKPD1, NKX6-3, NLRP3, NLRP5, NLRP9, NOBOX, NOC2L, NOL3, NOS1, NOS2, NOTCH3, NPB, NPFFR1, NPTX2, NR6A1, NRG4, NSG1, NSG2, NTF4, NTN1, NTNG2, NTSR2, NUDT8, NWD1, NXN, NXPH3, OBP2B, OBSL1, OCA2, ODAD2, OGFR, OLFML2A, OOEP, OR10AC1, OR2B11, OR2B6, OR2C1, OR2V1, OR2W3, OR2Y1, OR5C1, OR7C2, OR8S1, OS9, OSBPL5, OSCAR, OSGIN1, OTOP3, OTULINL, P2RX2, PABPN1L, PALM, PAMR1, PANK4, PANX2, PARD3, PARVG, PAX2, PCBP3, PCDH7, PCDHA1, PCDHA10, PCDHA11, PCDHA2, PCDHA3, PCDHA4, PCDHA5, PCDHA6, PCDHA7, PCDHA8, PCDHA9, PCDHB16, PCDHB7, PCDHB8, PCDHB9, PCOLCE2, PCP2, PCSK4, PCSK6, PCYT2, PDCD1, PDE4C, PDE4DIP, PDE6B, PDE9A, PDGFA, PDYN, PEAR1, PERM1, PEX26, PGAP6, PGGHG, PGLYRP3, PHACTR1, PHACTR3, PHF21B, PHOSPHO1, PIK3R5, PKDCC, PKP3, PLAAT1, PLCH1, PLCH2, PLEKHB2, PLEKHG5, PLEKHN1, PLIN5, PLPP2, PLPP4, PLPPR3, PLXNA4, PLXNB2, PLXNC1, PODXL, POLRMT, POU6F2, PPDPF, PPP1R12C, PPP1R16B, PPP1R1B, PPP2R2C, PRCD, PRDM16, PRKAG2, PRKAR1B, PRKCB, PRKCQ, PRKCZ, PRKG1, PRMT8, PROKR2, PROP1, PROX1, PRR5, PRSS22, PRTN3, PRUNE2, PSAPL1, PTCHD3, PTGIS, PTK6, PTPRB, PTPRM, PTPRN2, PTPRS, PXDN, RAB11FIP4, RAB6B, RABAC1, RAD21L1, RADIL, RALGDS, RAP1GAP, RAP1GAP2, RARRES2, RASGEF1C, RAX2, RBFOX3, RBM19, RBM24, RBM47, RBPMS2, RDH8, REC114, REEP6, RFPL2, RGS7, RHBDL3, RIIAD1, RIMBP2, RNF126, RNF180, RNF208, RNF212, ROPN1L, ROR2, RPH3AL, RPL13, RPL19, RPS6KA2, RPS9, RSPO4, RTL1, RTN4RL2, RXRA, RYR1, RYR2, S100A12, S100A8, S1PR3, SALL3, SARDH, SBK2, SCARF2, SCD5, SCGB3A1, SCN5A, SCNN1D, SCUBE2, SDC2, SDK1, SDK2, SEMA6D, SERPINB10, SETBP1, SEZ6L, SFTPC, SGSM1, SH2D3A, SH3PXD2A, SHANK1, SHANK2, SHC2, SHD, SIGIRR, SIGLEC8, SIRPB2, SIRT7, SLC16A14, SLC19A1, SLC1A6, SLC24A3, SLC2A6, SLC34A3, SLC35F2, SLC35F3, SLC36A2, SLC47A1, SLC4A2, SLC6A1, SLC6A11, SLC6A17, SLC6A3, SLC9A3, SLCO3A1, SLCO4A1, SMARCD3, SMO, SNRNP48, SORCS2, SPATA18, SPMAP2, SPON2, SPRN, SPRR1A, SPRR4, SRMS, SRRM3, ST8SIA2, STAC2, STC2, STXBP2, STYK1, SULF2, SULT4A1, SUN2, SUSD5, SVOPL, SYCN, SYCP2L, SYK, SYN3, SYNC, SYT2, SYT5, TAC4, TACC2, TACC3, TAFA5, TAS1R2, TBX10, TCHHL1, TEX101, TFR2, TGM3, TGM6, THBD, THBS3, THSD4, TIMM17A, TJP2, TJP3, TMC2, TMC5, TMC6, TMC8, TMEM108, TMEM121, TMEM181, TMEM184A, TMEM198, TMEM250, TMEM266, TMEM278, TMEM54, TMEM80, TNFRSF18, TNFSF14, TNK1, TNNI3, TNNT1, TNNT3, TOX2, TP73, TPPP, TPRX1, TPRX2, TPSB2, TPSG1, TRABD, TRADD, TRAF7, TRAPPC2L, TRAPPC6A, TRARG1, TRIM46, TRIM58, TRPC4, TRPM2, TRPM5, TSNARE1, TSPAN31, TSPEAR, TTC34, TTLL10, TTLL8, TTLL9, TTYH1, TUBA8, TUBGCP6, TWIST2, TXNDC5, UBASH3A, UBE2E2, UBE2G2, UBE2I, UMODL1, UNC13A, UNC5A, USP6, VASH1, VAV1, VIPR2, VN1R3, VOPP1, VSTM1, VSTM2L, VSX2, VWA1, VWA3B, WASF3, WDR86, WIPF3, WNT2B, WNT7A, WNT7B, WRAP53, WTIP, WWC1, XAB2, XAF1, XKR5, XKR6, XYLT1, YIF1B, ZBED4, ZBP1, ZBTB35, ZDHHC2, ZFPM1, ZFR2, ZIC1, ZIC4, ZNF165, ZNF19, ZNF200, ZNF232, ZNF263, ZNF467, ZNF516, ZNF536, ZNF831, ZNRF4, ZPBP2, ZSCAN1, ZSCAN10, ZSCAN23, ZYX

Column: NIHMS1727018-supplement-3.xlsx-Melanocyte_Bivalent_BRAF-Unnamed_1
Caption: of tumor-specific bivalency included genes associated with “KRAS-signaling down” and “apical junction” (Figure 2G; **Table S2**)
Genes (702): AARS2, ABCB8, ABCC10, ABCC3, ABCC9, ABHD1, ABI3, ABLIM2, ABR, ACADL, ACAN, ACD, ACOXL, ACSF2, ACSL6, ACSS3, ADAM33, ADAMTS10, ADAMTS15, ADAMTS16, ADAMTS19, ADAMTS20, ADAMTSL3, ADAP1, ADAP2, ADCY1, ADCY2, ADGRB2, ADGRD2, ADM2, ADORA1, ADORA2A, ADRA1D, ADRA2A, ADRB3, AFAP1L2, AGAP1, ALPP, ALS2CL, AMN, ANK1, ANK3, ANKK1, ANKRD27, AP1G2, AP3B2, ARC, ARHGAP22, ARHGAP23, ARHGAP27, ARHGAP44, ARHGDIG, ARHGEF15, ARHGEF4, ARL5C, ARPP21, ASGR1, ASPG, ASPNAT, ASS1, ATG9B, ATP12A, ATP1B2, ATP2A3, ATP2C2, ATP4A, ATP6V0A2, ATP8B3, AVPR1B, B3GNT6, B4GALNT1, BAD, BCL2L11, BHMT, BICDL1, BICDL2, BLK, BMP2, BMP4, BMP8A, C14orf39, C1QL3, C1QL4, CA2, CA3, CA4, CA7, CACNB2, CACNG5, CALN1, CAMK1D, CAMKV, CARMIL2, CASKIN1, CASZ1, CATSPERG, CAV3, CBX8, CCDC39, CD8A, CDC45, CDH11, CDH15, CDH16, CDHR1, CELF5, CES2, CFD, CGB7, CGNL1, CGREF1, CHAD, CHD5, CHKB, CHMP6, CHODL, CHP2, CHRDL2, CHRM1, CHRM2, CHRM4, CHST13, CIAO2B, CIDEA, CILP2, CIMAP2, CKB, CLDN11, CLDN5, CLDN6, CNIH2, CNIH3, CNMD, CNTN4, COL14A1, COL22A1, COL2A1, COL9A1, COLEC12, COMP, COX19, CPAMD8, CPLX1, CPLX2, CPNE9, CRABP1, CRHBP, CRTAC1, CRTC1, CRYBA2, CRYBG2, CRYGN, CTSD, CXCL12, CXCL16, CYP26A1, CYP26C1, CYP4F22, CYYR1, DEAF1, DEUP1, DGKQ, DGKZ, DLK2, DMGDH, DNAH10, DNAH11, DNAJC22, DNASE1L2, DOC2A, DOCK1, DOK6, DPM2, DPP10, DPYSL2, DRC5, DRD4, DTX1, DUSP26, DUSP8, E4F1, ECI1, ECRG4, EFEMP1, EGFR, EIF2B5, EIF4E1B, ELANE, ELAVL4, ENPP7, ENTPD2, EPCAM, EPDR1, EPHA6, EPHA8, EPHB6, EPO, EPPK1, EPS8L2, EREG, ERICH5, ESPN, ESR1, ESRRB, ESRRG, ESYT3, EXOC3, F12, F2RL3, FADS6, FAM131C, FAM149A, FAM162B, FAM20A, FAM78A, FBN3, FBP1, FBXL15, FERD3L, FEV, FGF12, FGF13, FGF18, FGFRL1, FIGLA, FIMP1, FLNC, FNDC1, FOXJ1, FOXP1, FUT1, FXYD1, FXYD7, GABRG3, GADD45G, GAL, GAL3ST2, GAS7, GASK1A, GATA2, GCOM1, GDF10, GFER, GFRA4, GGN, GHDC, GIPC1, GIPC2, GLB1L, GLI4, GMPPA, GNA14, GNAO1, GP1BB, GPC5, GPR137, GPR148, GPR25, GPR50, GPR88, GPRC5C, GPRIN1, GRID2IP, GRIN1, GRIN3A, GRIN3B, GRK6, GRM4, GRM7, GUCY2D, HAP1, HAPLN4, HAS3, HCFC1R1, HCN3, HCRT, HELT, HES2, HMCN2, HOXB13, HOXB7, HOXD10, HOXD3, HOXD4, HOXD8, HOXD9, HPCA, HPCAL4, HS3ST2, HTR2C, HTRA3, ICAM2, IDUA, IFITM10, IGFBP1, IGFBP2, IGFBP3, IGFL4, IL13, ILF2, INO80E, INSYN2A, IRF5, ISOC2, ITGA11, ITGAM, ITGB2, ITGB4, JAG2, JPH4, JUP, KANK4, KCNA5, KCNA7, KCNAB1, KCNB1, KCNC2, KCND2, KCNF1, KCNH4, KCNH5, KCNH6, KCNJ12, KCNJ3, KCNK12, KCNK4, KCNN1, KCNN2, KCNQ1, KCNS1, KCP, KHDC1, KIF19, KIRREL3, KLK10, KLK11, KLK9, KNDC1, KRABD1, LAD1, LAYN, LENG1, LEPR, LGI4, LHX6, LIMCH1, LIN7A, LINGO3, LKAAEAR1, LMF1, LMO1, LMTK1, LMX1B, LOXL1, LPAR1, LRAT, LRFN1, LRG1, LRIG1, LRRC32, LRRC71, LRRN4, LSR, LTBP2, LYPD6B, MAGI1, MANEAL, MAPK8IP1, MAPK8IP2, MARK4, MARVELD3, MATK, MCF2L, MDFI, MDGA1, MDK, MEGF6, MEIS1, MEIS3, MERTK, MGAT3, MGLL, MIOX, MLST8, MMP25, MMP28, MPO, MPV17, MSH2, MT3, MTMR14, MTMR7, MYO3A, NAE1, NAGS, NALF1, NEBL, NEU4, NEUROD6, NEXMIF, NFKB2, NFKBIE, NGEF, NGF, NHERF2, NKPD1, NKX6-3, NLRP6, NODAL, NOL4, NOS3, NOVA1, NOXO1, NPBWR2, NPDC1, NPFFR1, NPHS2, NPR1, NPTXR, NPW, NPY, NPY1R, NPY5R, NRARP, NRG1, NRG2, NRXN1, NTF4, NTNG2, NUDT14, NXNL2, NXPH2, OGDHL, OLFM2, OPRD1, OPRK1, OPRL1, OR2I1, OR4D1, OSBP2, OTUD7A, OVOL1, OXTR, PACSIN1, PAK6, PALM2AKAP2, PAPPA, PARD6A, PCDH20, PCSK5, PCSK9, PDCD1, PDE1B, PDE4C, PDE4D, PDIA2, PDLIM2, PDZD2, PFKP, PFN3, PGGHG, PHACTR3, PHOSPHO1, PHYHIPL, PIK3R5, PIP5K1B, PIP5KL1, PKHD1L1, PKLR, PKN1, PLA2G2C, PLAAT5, PLCB4, PLCXD3, PLEKHM1, PLIN5, PLLP, PLPP7, PLPPR1, PLPPR5, PLXDC1, PLXDC2, PLXNA2, PNMA2, PNMT, PPARA, PPFIA2, PPIE, PPL, PPP1R14A, PPP1R14C, PPP1R1A, PPP1R1B, PRAC2, PRDM8, PREX2, PRKCZ, PRLR, PROC, PROKR2, PRR29, PRRX2, PRSS22, PRTN3, PSD, PSD2, PSD4, PTF1A, PTGER1, PTH2R, PTPRD, PTPRO, PYY, QRFPR, RAB37, RAMP3, RASEF, RASGEF1A, RASGEF1B, RASGEF1C, RASL10B, RBP4, RBP7, RCN1, RERG, RET, RGS11, RGS19, RGS7BP, RGS9BP, RHCG, RIMS1, RNF157, RPS5, RPS6KA2, RRAD, RSAD1, RTN1, RTN4RL2, RUSF1, RXFP3, S1PR5, SACK1H, SATB2, SBF1, SCN3B, SCT, SDHAF1, SEMA3F, SEMA5B, SEMA6C, SFRP4, SFRP5, SFTPD, SGCZ, SGPP2, SH2D5, SHC2, SHISA7, SHISAL2B, SHKBP1, SIAH3, SIGLEC15, SIX3, SLC12A5, SLC12A8, SLC16A11, SLC16A13, SLC16A9, SLC17A9, SLC22A16, SLC22A23, SLC24A4, SLC25A48, SLC26A1, SLC27A6, SLC2A5, SLC34A2, SLC38A3, SLC40A1, SLC5A2, SLC5A8, SLC7A14, SLC9A2, SLC9A3, SLCO2A1, SLFN11, SLIT1, SMIM43, SNAI3, SNCB, SNORC, SOD3, SORBS3, SORCS2, SOX8, SPEG, SPHKAP, SPINT2, SPNS2, SPOCK3, SPRED3, SPRN, SPSB4, SPTBN4, SRCIN1, ST6GALNAC4, ST6GALNAC5, ST8SIA2, STAC2, STARD3, STEAP3, STK16, STX1B, SULF2, SVEP1, SYBU, SYCP1, SYN3, SYNE1, SYNGR3, SYNPR, SYT12, SYT2, SYT7, TACSTD2, TBX21, TC2N, TCAP, TCF20, TDRD5, TFCP2L1, THOC6, THRB, TLCD3B, TLE2, TLL1, TLL2, TM6SF2, TMC4, TMEM101, TMEM121B, TMEM132E, TMEM141, TMEM151A, TMEM151B, TMEM196, TMEM54, TMEM61, TMEM63C, TMIE, TMOD1, TNFAIP2, TNFRSF12A, TNFRSF13C, TNFRSF1B, TNXB, TRIM31, TRIM54, TRIP13, TRMT61A, TRPC6, TSLIG3C, TSPAN2, TTBK1, TTC22, TTC39A, TTF1, TUBA4A, TUBA4B, UBD, UBXN10, UCN, UNC13A, UNC5B, UNC5D, UPK3A, UROC1, VAT1L, VGLL3, VIPR1, VSTM2A, VSX1, VWA2, WDR18, WDR86, WNT10A, WNT5B, YIF1A, YJEFN3, ZBTB46, ZFHX3, ZFP41, ZFYVE28, ZMYND15, ZNF467, ZNF469, ZNF584, ZNF598, ZNF683, ZNF853, ZSCAN5A

Column: NIHMS1727018-supplement-3.xlsx-Melanocyte_Bivalent_RAS-Unnamed_1
Caption: of tumor-specific bivalency included genes associated with “KRAS-signaling down” and “apical junction” (Figure 2G; **Table S2**)
Genes (121): ANKRD18A, ANKRD29, ASB8, BTC, CCDC184, CDKN2A, CERKL, CHRM1, CLMP, CLVS1, COL1A1, CPE, CYP1B1, DAB2IP, DDAH1, DKK3, DLX5, DLX6, DMRTA1, EBF1, EMILIN2, FGF10, FLI1, FOXD2, FUT1, GABRA4, GABRB1, GABRB3, GLT8D2, GPC6, GRM1, GRM5, H3-4, HMGA2, HOXD3, HPSE2, IGF1R, IGFBP5, IGSF9B, IL20RA, JCAD, KCNS3, KCP, KIRREL3, KLHDC8A, KLHL14, LAMA1, LAMC3, LBX2, MAB21L1, MEOX2, MYCN, MYOG, NALCN, NBEA, NECAB1, NFIB, NFIX, NMU, NPY1R, NR2E1, NTN4, OSTM1, OXGR1, PAPSS2, PCDH19, PCGF1, PCLO, PDE1C, PDE2A, PLEKHA7, PPFIA4, PRKG2, PRRX1, PSMG4, PTGFR, RAB3C, RALYL, RAPGEF5, RBM20, RSPO3, SAMD3, SDC1, SEMA3B, SERTAD4, SHROOM3, SHTN1, SIX1, SLC1A1, SLC22A17, SLC35F1, SLITRK1, SNX31, SOBP, SOX9, SPOCK1, STK33, STON2, SYT7, TBX4, THBS1, THY1, TMEM132B, TMEM200A, TMEM64, TRIM11, TRIM15, TRIM17, TRPM3, TSPAN18, TSPAN9, TTC31, TUBB2B, TWIST1, USP44, VAX1, VCAN, WNK2, ZFP64, ZNF782, ZNF804A
